Gene lists read by software from the paper's tables and supplementary files (Rummagene). Names were converted to human gene symbols, whatever the organism studied; row order is not kept.

Genes (54): ADH1C ADRA1A ADRA1B ADRA2A ADRB1 ADRB2 AKR1B1 BAX CAMKMT CASP3 CCNA2 CCNB1 CDK1 CDK2 CDKN1A CHEK1 CHRM1 CHRM2 CHRM3 CTRB1 EIF6 ESR1 ESR2 F7 FASN GABRA1 GSK3B HSP90AB1 IL1B JUN LTA4H MAOA MAOB MAPK14 MYC NCOA1 NCOA2 NOS2 NR3C2 PCNA PGR PKIA PLAU PRKCA PRKCD PRKCE PTGS1 PTGS2 RXRA SCN5A SLC6A2 SLC6A3 TNFAIP6 TP53
Column: Table2.xlsx-Sheet2-SR
Caption: Click here for additional data file

Genes (22): ACAN ALB ATRNL1 AXIN2 CAT CHID1 EPO GRP IL6R INS KRT31 LXN LYG1 OC90 OTOL1 OTOP1 PGA5 PRSS3 SCT SOST STATH TNR
Column: Table2.xlsx-Sheet2-OS
Caption: Click here for additional data file

Genes (22): ADIG ALB AMBN ANG ATRNL1 AXIN2 CAT CCKAR CELA3A CTSK DMD ELN ENAM ENG IL6R INS LYG1 PGA5 PRSS3 STATH VCL VTN
Column: Table2.xlsx-Sheet2-Cb
Caption: Click here for additional data file

Genes (42): ACHE ADRA1A ADRA1B ADRA2A ADRB1 ADRB2 AKR1B1 AMY2A CASP3 CASP9 CHRM1 CHRM2 CHRM3 CHRNA2 CHRNA7 CTRB1 DPP4 F2 GRIA2 HMOX1 ICAM1 LTA4H LYG1 MAOA MAOB NCOA1 NCOA2 NPPB NQO1 NR3C2 PGR PKIA PLAU PRKACA PRSS1 PTGS1 PTGS2 RXRA SCN5A SLC6A2 SLC6A3 TRPV1
Column: Table2.xlsx-Sheet2-DC
Caption: Click here for additional data file

Genes (16): ALB ANXA2 CASP3 CTSD IFT38 IGF1R IL6R MAPK1 MAPK3 PRSS3 PTGS1 PTGS2 TNFAIP6 TPM1 UMOD VEGFA
Column: Table2.xlsx-Sheet2-GB
Caption: Click here for additional data file

Genes (6): ANG CASP3 CASP9 CAT MMP2 NUCLEOLIN
Column: Table2.xlsx-Sheet2-FS
Caption: Click here for additional data file

Paper: PMC9530714
